Gene lists read by software from the paper's tables and supplementary files (Rummagene). Names were converted to human gene symbols, whatever the organism studied; row order is not kept.

Genes (803): AAK1 ABCA1 ABCF1 ABHD5 ABTB1 ACOX1 ACSL1 ACTA2 ACTN1 ACVR1B ACVR2B ADA ADAM19 ADAM28 ADGRE2 ADGRG1 ADIPOR1 ADK ADM ADRB2 AFF3 AGO4 AIM2 AKTIP ALAS2 ALDH2 ALOX5 ALOX5AP ALPL AMFR ANK2 ANXA1 ANXA4 ANXA5 AOX1 APBA2 APOBEC3B APOC2 APOE AQP3 AQP9 ARAP3 ARHGAP10 ARHGEF3 ARID3A ARL4C ARL5B ARRB2 ART4 ATF4 ATG4A ATOSB ATP1A1 ATP5F1B ATP6V0A1 ATP6V0B ATP6V0C ATP6V1B2 ATXN2L BACE2 BACH1 BAG3 BANK1 BCL11A BCL11B BCL2L1 BCL6 BCL7A BEST1 BEX3 BIN2 BIRC3 BLK BLNK BMF BNIP3L BRD4 BSG BST2 BTK BTLA BTNL9 BUB1B C11orf24 C1orf21 C3AR1 C9orf40 C9orf78 CA2 CAMK4 CAMP CBX4 CCDC50 CCL5 CCND2 CCNG2 CCR2 CD180 CD19 CD1B CD1C CD1D CD2 CD200 CD22 CD24 CD247 CD28 CD302 CD38 CD3D CD3E CD3G CD48 CD5 CD6 CD72 CD74 CD79A CD79B CD83 CD86 CD8A CD8B CD96 CDA CDC14A CDC25B CDC34 CDIPT CDK18 CDKN2A CDR2 CEBPB CELF2 CEP41 CETN3 CHD7 CHERP CHI3L1 CHMP2A CHST15 CIITA CISH CITED2 CLIC4 CMTM6 CNGB3 CNPPD1 CNR2 COL14A1 COL16A1 COPS3 CORO1A CORO1C CORO2B COX6C COX7B CPQ CPVL CR1 CR2 CREB5 CREG1 CSF2RB CSF3R CST7 CTSB CTSC CTSH CTSS CTSW CTSZ CXCR2 CXCR5 CYB561A3 CYB561D2 CYBB CYP17A1 CYSLTR1 CYTH1 DAPP1 DCAF12 DDR1 DEFA1 DENND4B DHRS7 DHRS9 DIRAS3 DLX4 DMXL1 DNAAF9 DNAJB1 DNAJC10 DNASE1 DNASE1L3 DOCK5 DOCK9 DPP4 DTX1 DUSP16 DUSP2 DUSP6 DYNC2I2 DYSF E2F5 EBF1 EEF2 EEIG1 EGLN1 EGR1 EIF2AK1 EIF4E3 ELF4 EPB41L2 EPB42 EPHX1 ERRFI1 EVI2B EVI5L F5 FAM162A FAXDC2 FBLN5 FBXL5 FBXO10 FBXO41 FCGBP FCGR2B FCGR3B FCGRT FCRL1 FCRL5 FCRLA FGD2 FGF9 FGL2 FHIT FIG4 FIS1 FKBP8 FLII FLT3LG FMOD FOXP1 FPR1 FTL FUBP1 FYB1 FYN FZD5 GABARAPL1 GALT GATA3 GATA6 GBP1 GBP2 GCA GCNT1 GFI1 GIMAP2 GIMAP4 GIPC1 GLDC GLIPR1 GLUL GM2A GMPR GNA12 GNB2 GNLY GPSM3 GPX1 GRINA GRK3 GRN GSDME GSN GSPT1 GSTZ1 GUCD1 GUK1 GYPB GZMH GZMK H2BC12 H3-3A HAPSTR1 HBG2 HCAR2 HDGF HECW2 HERPUD1 HHEX HLA-DMA HLA-DMB HLA-DOA HLA-DOB HLA-DPA1 HLA-DPB1 HLA-DQA1 HLA-DQA2 HLA-DQB1 HLA-DQB2 HLA-DRA HLA-DRB1 HLA-DRB5 HOXB2 HPCA HRK HSP90AA1 HSPA1A HSPA1L HSPA5 HSPA6 HUWE1 ICAM3 ID2 IDH2 IFI27 IFIT2 IFIT3 IFITM1 IFITM2 IFNGR2 IGL IGLL1 IKBKG IL13RA1 IL18R1 IL18RAP IL1R2 IL1RN IL2RB IL32 IL4R IL6R IL6ST IL7R IMPA2 INHBB INPP4A INPP4B INPPL1 IRAG2 IRF4 IRF8 ITGA6 ITGB1 ITGB7 ITK ITM2A ITM2B ITPKB ITPR1 JADE3 JAKMIP1 JAZF1 JCHAIN JUN JUP KCNJ2 KDM4B KIAA1191 KLF1 KLHL12 KLHL14 KLRB1 KLRC1 KLRG1 KLRK1 KRIT1 KRT8 KYNU LAMP2 LARGE2 LAT LCK LCP2 LDHA LDHB LECT2 LEF1 LEPROTL1 LGALS3 LGALS3BP LGALS9 LHFPL2 LILRA2 LIMA1 LIMK2 LINS1 LMO2 LPAR2 LPAR6 LPIN2 LRIG1 LRRK2 LRRN3 LSM3 LTBP4 LY86 LYAR LYN LYPLA2 LYZ MAD2L1BP MAL MAN1C1 MAP1A MAP2K3 MAP3K8 MAPK1 MAPKAPK5 MARCHF1 MARCKS MARVELD2 MAST4 MATN2 MB MCTP2 MECOM MEF2C MEGF9 MEN1 MET MGAM MGME1 MKRN1 MLLT3 MME MMP11 MMP20 MMP9 MNDA MOB3A MOB3B MOG MPP1 MPP7 MRPL49 MSRA MSRB1 MTPN MTSS1 MX2 MXI1 MYADM MYBL1 MYBL2 MYCN MYD88 MYO1E NAGA NAMPT NAP1L1 NAP1L5 NBPF14 NCF1 NCF2 NCF4 NCOA4 NDE1 NELL2 NFE2 NFKBIE NIBAN1 NIBAN3 NINJ2 NKG7 NOL4L NPDC1 NPL NPRL3 NPTXR NR1H4 NR4A2 NRBF2 NSG1 NSUN4 NUP88 NXPH3 OAZ1 ODC1 OLAH OLIG1 OPTN OSBP2 OSBPL10 OXCT1 PAK1 PALM2AKAP2 PARP14 PAX5 PCCA PCK1 PCP2 PCSK1 PCSK5 PCYT2 PDE4D PDE9A PDK1 PEA15 PGAM1 PGD PI3 PICALM PIGS PIK3AP1 PIK3C2B PIK3R1 PIM1 PIP PKM PLAAT4 PLCG2 PLEK2 PLEKHF2 PLEKHG3 PLEKHO1 PLPP5 PLXDC1 PLXNC1 PMAIP1 PMEPA1 PNOC POLD4 POU2AF1 POU2F2 PPM1A PPM1D PPM1F PPP1R18 PPP1R3D PPP3CA PRC1 PRCP PRF1 PRICKLE1 PRKCA PRKCE PRKCI PRKCQ PRRC2B PRSS50 PSEN2 PSMB3 PTAFR PTGER2 PXN PYGL QPCT RAB10 RAB2B RAB30 RAB43 RAB9A RAC1 RALGAPB RALGPS2 RAP1GAP2 RASGRP1 RASSF2 RBM7 RBMS1 RCSD1 RER1 RFX1 RFX5 RFXANK RGS10 RGS13 RGS2 RGS20 RHOBTB2 RHOH RIPK2 RNASE2 RNASE6 RNF141 RNF144A RNF213 RNPEP RORA RPL11 RPL21 RPL23 RPL27 RPL31 RPL32 RPL35 RPS14 RPS21 RPS24 RPS3A RPS6 RPS6KA2 RPS6KA5 RRAS2 RTKN2 RTN3 RUBCNL RUNX2 RWDD3 RXRA S100A10 S100A11 S100A8 S100B S100P SAMD9 SAP30 SATB1 SAV1 SCRN1 SDCBP SEC14L1 SELENBP1 SELPLG SEMA4B SEMA4D SERPINB6 SERPINB7 SERPINE1 SERPING1 SESTD1 SETBP1 SGCE SH2D1A SH3BGRL3 SH3BP5 SH3GLB1 SHMT2 SIAH2 SIDT2 SIGLEC5 SKAP2 SLA SLC15A4 SLC19A1 SLC22A3 SLC22A4 SLC25A27 SLC25A37 SLC25A39 SLC2A1 SLC2A5 SLC31A2 SLC35D2 SLC39A8 SLC7A7 SLCO3A1 SLPI SMAD3 SMC6 SMOX SNCA SNPH SNX10 SNX2 SNX27 SOAT1 SOCS3 SOD2 SORL1 SP140 SPEG SPI1 SPIB SPOCK2 SPTBN2 SQOR SQSTM1 SRGAP2 SSPN SSU72 ST14 ST6GALNAC2 STAG3 STAMBPL1 STAP1 STAT4 STAT6 STRADB STRBP STX3 STX6 STX7 SUMF1 SUN2 SWAP70 SYK SYNE2 SYNGR2 SYPL1 SYT1 TACC3 TALDO1 TAP1 TARP TBC1D1 TBX21 TCF21 TCF4 TCF7 TCL1A TEAD2 TECPR2 TESPA1 TFE3 TFEB TGFA TIAM1 TIAM2 TIGD3 TIMM21 TLR10 TLR7 TLR8 TM4SF1 TM9SF2 TMA7 TMC6 TMCC1 TMCC2 TMCC3 TMED8 TMEM121B TMEM259 TMOD1 TNFAIP3 TNFRSF10A TNFRSF10C TNFRSF17 TNFRSF18 TNFRSF25 TNFSF8 TNIK TNS3 TOB1 TPD52 TPI1 TPP2 TPPP2 TRA TRAT1 TRB TRERF1 TRIM26 TRIM56 TRIO TSEN54 TSPAN14 TSPAN2 TSPAN3 TSPAN32 TSPAN5 TSPAN7 TSPAN9 TST TTC7A TTR TUBB6 TXK UBE2B UBE2J1 UBE2L6 UBN1 UBR5 UBXN6 UPP1 UQCRB UROS USP6NL UVRAG VIPR1 VMP1 VNN2 VPREB3 VPS28 WDR11 WDR83OS WEE1 WIPF1 WNT10B WT1 WWP1 XK XPO6 XYLT1 YBX3 ZAP70 ZBTB16 ZC3H15 ZCCHC7 ZDHHC18 ZIC2 ZNF154 ZNF185 ZNF207 ZNF598 ZNF599
Column: 1471-2164-7-115-S2.xls-Sheet1-Symbol
Caption: B-cell specific genes, and results from EASE analysis are available as supplemental data (see **Additional file 2**)  Additional File 2Complete list of signature genes for each cell population  Click here for file

Genes (124): ADGRE2 AQP9 BCL6 BLK BLNK BTK C3AR1 CCL5 CD19 CD2 CD22 CD24 CD247 CD28 CD38 CD3D CD3E CD3G CD5 CD6 CD72 CD74 CD79A CD79B CD83 CD86 CD8A CD8B CEBPB COX6C COX7B CSF2RB CSF3R CST7 CTSB CTSC CTSS CXCR2 CYP17A1 DEFA1 EBF1 EEF2 FCGR2B FCGR3B FCGRT FPR1 FYB1 GATA3 GCA GNB2 GNLY GZMH HLA-DMA HLA-DMB HLA-DOA HLA-DOB HLA-DPA1 HLA-DPB1 HLA-DQA1 HLA-DQA2 HLA-DQB1 HLA-DQB2 HLA-DRA HLA-DRB1 HLA-DRB5 ICAM3 IFITM2 IGL IGLL1 IL13RA1 IL1R2 IL1RN IL2RB IRF4 IRF8 ITM2B JCHAIN KLRC1 KLRG1 LAT LCK LEF1 LYN MAL MME MNDA NAMPT NCF2 PAX5 PIM1 POU2AF1 PRF1 RASSF2 RGS2 RPL11 RPL21 RPL23 RPL27 RPL31 RPL32 RPL35 RPS14 RPS21 RPS24 RPS3A RPS6 RPS6KA2 RUNX2 SATB1 SOD2 SPI1 SPIB STAT4 SYK TALDO1 TBX21 TCF7 TPI1 TRA TRAT1 TRB UQCRB VNN2 ZAP70
Column: 1471-2164-7-115-S2.xls-Sheet1-Label

Genes (101): AKAP12 ALAS2 ALG13 ANP32E AREG ARFGEF1 ARID2 ARR3 BSN CACNA1S CANT1 CBLL1 CD69 CFLAR CLK1 CREM CSRNP1 CTSG CXCL5 DCLK1 DCP2 DDX17 DUSP8 ELP5 ENSA ENTPD7 EPC1 FBXW9 FHIP2B FOXJ2 FRG1 GPR146 GUCA1A H1-2 H2AP H4C3 HECA HNRNPK HNRNPU HOXC10 HTATIP2 IER5 JMJD1C JUN JUNB KCNK3 KDM5D KDM6A LILRB5 MAP3K12 MGAT4C MRPL23 MRPL48 MRPS5 MUC7 MVP MYOZ3 NAIP NAP1L1 NDUFS2 NLRP2 P2RX1 PER1 PEX1 PIN4 PPIG PPP2R5E RBM27 RBP5 RCAN2 RFTN1 RGS2 ROS1 RPH3AL RPS13 RPS4Y1 RRAS RREB1 SELENBP1 SLC2A3 SNCA SNX20 SOCS1 SPINT1 SRI SRSF5 STAMBPL1 STK17B SUMO1 SYAP1 TGM1 TPD52 TSPO USP9Y VCY1B VPS26A XPO1 ZCCHC2 ZFP36L2 ZFX ZNF510
Column: 1471-2164-7-115-S6.xls-Sheet1-SYMBOL
Caption: of this analysis are available as supplemental data (see Additional file 5 for description, **Additional file 6**)  Additional File 6List of all 410 top "intrinsic" genes  Click here for file

Paper: PMC1479811
